Paper: PMC3738633
Source: Rummagene, which extracts columns of genes from supplementary tables. Genes are given as human symbols even where the study used another organism, and not in the table's order.

Column: pone.0070960.s001.docx-0-Gene_Symbol
Caption: 17 up-regulated genes and 18 down-regulated genes. The differentially expressed genes were summarized in **Table S1**  The differentially expressed genes in CAFs after vs. before chemotherapy. (DOCX)  Click here for additional data file
Genes (35): TRIB1, NAV2, IRF1, MYH11, ACTA2, MAMLD1, EGR2, ACTG2, CNN1, JUNB, ZC3H12A, SERPINA3, PDLIM3, ALDH1B1, EGR3, CXCL2, FGF1, AMY1A, MMP1, IER3, RARRES1, MIDEAS, OXTR, CXCL8, CXCL12, DDAH1, PDLIM5, TRIL, CIART, NREP, NFKBIZ, WNT16, NFKBIA, ACTC1, ACKR3
